Paper: PMC12666031
Source: Rummagene, which extracts columns of genes from supplementary tables. Genes are given as human symbols even where the study used another organism, and not in the table's order.

Column: lupus-12-2-s001.pdf-17-Other
Genes (6): SERPINE1, IL13, KITLG, IL10, IL4, IL5
